Paper: PMC10295337
Source: Rummagene, which extracts columns of genes from supplementary tables. Genes are given as human symbols even where the study used another organism, and not in the table's order.

Column: 10020_2023_640_MOESM8_ESM.xlsx--Supplementary_Table_5
Caption: PPARG, HAP1, SOD2, POLR2J3, CREB3L3, POLR2F, RCOR1, DNAL4 and UQCRFS1 showed no reduction below **8**  Additional file 8: Supplemental Table 5: RLUs and p values of all initially tested 3’UTR-sequences
Genes (15): COXFA4L2 DNAL4 HAP1 HIP1 IFT57 NRF1 POLR2E POLR2F POLR2G POLR2H POLR2J3 PPARG RCOR1 TAF4B TGM2

Column: 10020_2023_640_MOESM9_ESM.xlsx-Tabelle4-Unnamed_0
Caption: its target site we mutated the respective miR-34a-5p binding site in 3’UTRs of TAF4B, NDUFA**9**  Additional file 9: Supplemental Table 6: Raw data of the re-analysis of next generation mRNA sequencing data of Labadorf et al. and Lin et al
Genes (8): DNALI1 HIP1 NDUFA9 NRF1 POLR2G POLR2J2 TAF4B TGM2

Column: 10020_2023_Article_640.pdf-4-Table_1_Direct
Genes (20): COX6B2 CYCS DNALI1 GNAQ GRIN2B HIP1 HTT ITPR2 NDUFA9 NDUFC2 NRF1 PLCB1 PLCB3 POLR2G POLR2J2 SDHC TAF4B TGM2 UQCR11 XBP1

Column: 10020_2023_640_MOESM4_ESM.xlsx-SuppTab_1-Unnamed_1
Caption: The pSG5-mir-3**4**  Additional file 4: Supplemental Table 1. Cloning primers for cloning of target gene 3’UTRs
Genes (19): COXFA4L2 CREB3L3 DNAL4 DNALI1 HAP1 HIP1 IFT57 NRF1 POLR2E POLR2F POLR2G POLR2H POLR2J3 PPARG RCOR1 SOD2 TAF4B TGM2 UQCRFS1
